Gene lists read by software from the paper's tables and supplementary files (Rummagene). Names were converted to human gene symbols, whatever the organism studied; row order is not kept.

Genes (36): BCL6 CD2 CD3D STAT1 KIR3DL2 IRF5 KIR3DL3 KIR2DS4 IL13 STAT3 STAT6 HLA-DRA HLA-DPA1 KIR2DL3 KIR3DL1 CCL2 CD8A CD3E CD8B IL17A CCR7 CD86 STAT4 CD79A CD163 CD68 KIR2DL1 CD19 HLA-DPB1 VSIG4 GATA3 MS4A4A STAT5A HLA-DQB1 KIR2DL4 IL10
Column: 12957_2023_Article_3078.pdf-6-Biomarker

Genes (6): CCR8 STAT5B LAG3 CTLA4 GZMB FOXP3
Column: 12957_2023_Article_3078.pdf-7-Biomarker

Paper: PMC10311827
